Paper: PMC4946184
Gene lists read by software from the paper's tables and supplementary files (Rummagene). Names were converted to human gene symbols, whatever the organism studied; row order is not kept.

Column: 12920_2016_200_MOESM4_ESM.docx-0-SYMBOL
Genes (10): SOD2, NINJ1, NBPF10, PROK2, RPL23, ALPL, CYSTM1, CXCR2, LILRA3, HLA-DRB5

Column: 12920_2016_Article_200.nxml--Unnamed_7
Caption: A scatterplot of the expression patterns in the **2**  Differentially expressed genes (DEG) sorted by functional groupingSymbolCXCR1CXCR2FCGR3BHLA-DRB5LILRA3DEFA1DEFA1BDEFA318S rRNA28S rRNARPLP1RPS26RPL23RPL37ARPS28ALPLCA4NBPF10NINJ1PROK2SOD2RPS29P11RPL21P28RPS27P21RPS27P29retiredRPL17LRPS12P4RPS10P13RPS26P8CYSTM1
Genes (21): RPL23, NBPF10, DEFA1, CA4, DEFA3, RPS26, DEFA1B, RPL37A, RPLP1, CXCR1, FCGR3B, CXCR2, CYSTM1, PROK2, RPS28, MRPL17, NINJ1, HLA-DRB5, ALPL, SOD2, LILRA3

Column: 12920_2016_200_MOESM3_ESM.xlsx-Sheet1-Unnamed_0
Genes (8): ALPL, CXCR2, MPO, ACTB, LILRA3, DEFA1, CXCL8, DEFA3
